Source: Rummagene, which extracts columns of genes from supplementary tables. Genes are given as human symbols even where the study used another organism, and not in the table's order.

Genes (2312): MGARP, DPYSL2, NT5C2, CELF1, RPS6KA3, NDUFAF4, RPL36A, SMARCA5, RAN, CTH, WLS, SRSF9, HMGB2, UBE2J2, OS9, PNO1, RPL6, RDH14, UMPS, KIF5B, SLC25A44, SLC25A14, CRKL, ACOT9, CDC37, CNN3, SRSF2, PSMD3, SMARCA4, FUBP3, ACIN1, ECI1, PPP2R5D, CYRIB, RPL22, RHOT2, FKBP10, HNRNPK, SNAP23, IDH3A, PYGL, NMD3, HRNR, TMT1A, MARCHF5, NDUFC1, TXNDC12, USP7, PGAM5, RANGRF, ACSL3, MRPL44, ANP32E, SRP9, CDS2, CD63, EEF1D, RRM1, STIP1, SEC31A, SFXN1, HSD17B4, CLCC1, PRDX6, THEM6, EEF1A1, PEBP1, RPF1, PFN2, RAP1B, LAMP2, NDUFAB1, ATP1A1, RPS25, ATP6V1H, PRPF4, WASHC4, CORO7-PAM16, ACACA, THOC3, JAGN1, CTSB, PSMA2, CSNK2B, HLA-A, RUSF1, CKAP4, LAS1L, ELMOD2, SLC7A5, TEX264, STT3A, RPL24, CPSF3, RPS3A, SAP18, ILK, EEF2, COMT, HEXA, ARL2BP, DDX56, EMC4, NUP62, MTREX, SLC35B2, SMYD2, RPS14, RAD23B, SYVN1, SMIM15, ISOC1, ADCK1, HPRT1, CAD, AP3D1, CARM1, COPZ1, CANX, PIGK, ISYNA1, DDX39B, KPNB1, RAB7A, AFG3L2, CLN5, RPL18A, YIF1A, TMX3, ARPC2, ACSL1, PABPC1, TPM3, NSUN2, DPY19L3, APLP2, PRKRA, RAB1B, OCIAD1, MRPS23, RRP9, GNAI3, FUS, SRPK1, TIMM22, GDPD1, DCD, SLC25A4, NSF, SERAC1, TLN1, FDPS, ECI2, CSTB, TIA1, BOP1, TMX4, SRSF1, SUGP2, APOB, CDC5L, NDUFB5, SLC25A16, EIF4A1, DDX50, CLINT1, FKBP4, EBP, MRPL16, ACTA1, SSB, STX5, RRS1, RPL7A, GCN1, PDHB, CCDC97, ARL8B, HBS1L, HNRNPA3, HNRNPA0, RPS18, TBCA, KHSRP, ANXA2, HINT1, ATP6AP1, RAP2B, PACC1, TSPAN3, MT-ATP6, LYPLA1, TMEM87A, DMAC2, PDIA4, UCHL3, CDK5RAP3, MRPL12, MPV17L2, ACTR2, SLC39A10, TMEM214, STOM, TOP2B, CEBPZOS, CTPS1, CYBA, LMBRD1, ATP6V1B2, GNB1, WDR3, HIBCH, MTPN, HINT3, ANP32B, POM121C, MAPK14, ERGIC3, PDP1, ABCF2, SLC16A1, MTHFR, PSMC3, CLTC, MRPL24, MCM5, PSMB1, COX5A, DERL1, CCT3, FANCI, DHX15, BAZ1B, STAU1, TBL3, RAC1, TPT1, TOP1, NAMPT, KIN, MRPL41, TMEM165, MORF4L1, PTGR2, MAU2, PRCC, SLC12A2, HSP90AA1, UCHL1, ME2, IRS4, NCAPG2, CEP55, COX4I1, ENO1, COPB1, TMEM109, DDX21, ADI1, IPO11, COPA, CAMK2A, ARMC6, CTSD, HK1, ODR4, GAA, KCTD12, CDC73, MRPL40, MT-CO2, H1-10, TBC1D15, RBM8A, AHSA1, PRXL2A, CSK, TASOR, RPL12, YARS2, EEF1G, CALU, PFDN2, EIF3G, PRPS1, DSTN, MICU1, TPD52L2, DPM1, SHMT2, KRR1, MRPS34, MRPS31, CPOX, NCOA5, CTNND1, PTBP2, RPS27, SPC25, SF3A1, SLC25A3, DNAJB12, BOLA2, EXOSC10, RAE1, LTV1, TOR1AIP2, FAM3C, MIA3, UQCC2, RPA1, MARCKSL1, IGF2BP2, ECSIT, PRELID1, DDRGK1, THOC1, CPVL, CPPED1, GET4, AGPAT1, RRP12, PDIA3, CCAR2, RAB11B, SFPQ, HSPA1B, RPSA, NLN, EIF1AX, VPS13A, CALR, UPF1, ATXN2L, RAB3A, CNDP2, AUP1, PGAM1, STAM, MSH6, ZC3H7A, GLB1, EWSR1, PSMC2, ERLIN1, FKBP8, SLC25A10, BCHE, GPN3, TM9SF4, MATR3, ITM2C, SNRPA, TRIQK, CDC42, NME1-NME2, VAPB, RDX, MRPL3, GMPPB, NUCB1, RPS8, RPL11, RPL8, NFU1, AAMP, BCAT2, NXF1, TACO1, ACP6, CDC23, RPL14, TUBG1, NDUFA13, RPS10, PM20D2, MCM4, AMFR, DTNBP1, VPS35, ETFA, TIGAR, EFTUD2, FSCN1, AKR1B1, AK2, MGST2, MKI67, STK4, RABEPK, PRDX4, RTN4, PSMB6, UFL1, U2SURP, DPM3, DCTN1, EEF1A2, CAP1, APMAP, FMR1, TOR1A, NCAPD2, PDHA1, STOML2, ACAT2, RPS12, PTBP1, PSMA1, IBA57, FERMT2, ABCB7, TECR, PSMB3, PABPC4, GPHRB, RDH13, LEMD3, DOLPP1, GSTK1, PLBD2, CLPP, PEDS1-UBE2V1, RAVER1, DIS3, HSD17B12, EIF3J, SCAMP2, PTDSS1, SORT1, MARS1, PSMB7, MAGT1, NPM1, PFKM, NPC2, EIF4A3, PMPCA, ATAD1, DDX20, CERS1, ITPA, SLC33A1, OAT, VMA21, TTC1, MORF4L2, PPAT, HAUS3, POLR2B, NUDC, TOMM20, RO60, CYFIP1, DARS2, GOT2, APOL2, RPL13A, DOHH, TMEM126A, RER1, MESD, SHMT1, ABCD3, SRSF11, PLGRKT, TUBB, RCC2, GLS, RALA, NDUFB11, CD46, EIF3D, DNM1L, RTN2, DCTPP1, RPL19, METAP1, AKAP8L, NMT1, CUL1, SF3B2, ATP5MJ, EIF5A, SYPL1, MYL12B, PKN2, TPP1, RAB4A, PDCD4, PITRM1, HNRNPAB, XRCC6, SUPT6H, CDC40, HNRNPLL, CLN6, NDUFAF2, PSME3, DHX9, BCS1L, ECPAS, RBM10, PKM, RPL13, GIGYF2, INTS14, PCNA, GRWD1, HK2, ACBD3, EPRS1, MIS12, BTF3, GTPBP4, TSPAN6, LUC7L3, MRPL50, MCTS1, ELAC2, SACM1L, TIMM44, VKORC1, ATP6V0D1, PPP1CA, ILF3, CAPRIN1, FH, SON, DYNC1H1, EIF2AK2, GNL3, JAK1, METAP2, RNPEP, MCU, TMED9, XPO1, COPG1, YWHAE, LDAF1, IDH3B, HACD2, DDX52, UBE2Q1, ALG1, BRAT1, MCM3, ARFGAP1, DHX36, ERGIC1, CD81, NDUFB10, OPA3, GBF1, ANAPC7, COQ8A, DCUN1D5, MRPL37, FLOT1, TIMM17B, PELO, ANAPC5, MPHOSPH10, ACBD6, ACP1, NFXL1, H2AX, ATAD3B, BPNT1, RINT1, SMIM8, PIGT, ADSS2, TMPO, SRP54, HACD3, RMDN3, ELP2, PRPF3, HDAC1, CTNNB1, PRDX2, RANBP6, B4GALT3, ZNF326, PLIN2, RNF14, MRPS18B, PEX3, NKRF, EMD, HSDL2, EXD2, GNL3L, DHCR7, ERH, MSMO1, RPL7, UGCG, NDUFS7, MGST1, COPS2, DAZAP1, RANBP1, CSE1L, PSAP, FLAD1, LRPAP1, PAPSS1, ICMT, MRPS27, MAGED1, BAX, HIGD1A, YIF1B, NDUFS5, DDX17, XPO5, SDHA, LSM12, CLIC1, DCAKD, ERGIC2, HMOX1, PUF60, ACTB, MCM6, AGL, PFKL, ERMP1, ERP29, RACK1, DDX54, AURKB, BCLAF1, KRI1, MTFP1, TSLIG3B, LMF2, ERO1A, ELAVL1, SRM, FARSA, PPP2R2A, ILF2, SSNA1, BSDC1, PHGDH, GLO1, FADS2, HSPA4, RBM3, TCEAL4, RPL23, MYH9, ANKLE2, CETN2, SERBP1, G3BP1, CEPT1, SRI, CKB, NT5C3A, MKRN2, SUN1, MAPK1, KDSR, ACOT1, G6PD, BCL2L13, ST7, GLRX3, LARP1, TIMM29, NUDT15, NONO, PRRC1, CEBPZ, MAN1A2, H1-4, MAVS, PCYT1A, TMEM205, GPS1, SLC39A7, MIF, NOC2L, EIF2B1, LPCAT2, TMBIM6, AHCYL1, ALG10, UAP1, SLC35A4, TDRKH, TMEM59, PRPF38B, RNPS1, BNIP1, ELOC, DNAJC5, PCYOX1, EMC7, AAAS, GPR180, ZNF207, IDH1, GLYR1, TIMCC, CBX5, TUBA1B, PARL, CAND1, TARDBP, SEPTIN2, AHCY, GGCX, CPNE3, LPGAT1, EIF3L, DDX27, RRBP1, CTSA, UFD1, HADH, SUGP1, RAB2A, GRSF1, DEK, PGGT1B, MTR, SLC25A24, SCPEP1, ATP6V1A, RTCB, DSP, ITCH, HSP90B1, NIP7, TRIM59, KPNA2, CUTA, PSMD14, ARPC4, RAB5A, DNAAF5, ABHD16A, RRP7A, MBOAT2, SMIM12, MRTO4, GDI2, ACTN4, MOB1B, CBR1, NUDT21, MSI2, PRKAR2A, QARS1, TCOF1, DCUN1D4, PTPRF, PRKDC, HDGF, NDUFA9, TMUB1, PDCD6, DNM2, PNPT1, STX10, TMEM9, FIS1, ZMPSTE24, PELP1, UBE2J1, RFT1, RARS1, PPP2R1A, FBL, ZFR, MMGT1, SRPRA, PPP5C, CENPV, UQCRQ, TMEM160, PGRMC1, COX15, VARS1, TIMM17A, WDR77, PPIB, CARS1, NAA15, ACOT8, DHRS7B, EMC1, PIGS, TTYH3, MTHFD1L, RPL35, RPL27, HDAC2, HNRNPU, PSMA4, PSMC5, HLTF, ESD, TIMM10, HACL1, RFC5, RTN4IP1, C8orf33, UBA6, SKIC3, CTSC, MRPS9, SRP68, PCCB, CEP78, IARS1, EIF5, RBM28, UTP6, MRPS18A, FAM120A, KLC1, RPLP0, ALYREF, SAMM50, IMMT, SRP14, MACROH2A1, CHD4, SNRPD3, SEC61A1, STRAP, EIF4H, SLC29A1, CISD1, SERPINH1, AASS, S100A10, NUDT9, SLC3A2, ST13, NUP188, RPL4, UBXN4, FAM241A, DNAJC9, EIF4G1, SAFB2, SEL1L, NDUFB6, XRN2, PDS5A, DNAJC19, NEFM, PRPF40A, MDH2, TSFM, SLC25A20, NAA50, NIPSNAP2, WDR36, MRPS10, BRI3BP, MBOAT7, LAGE3, IDI1, NENF, GLUD1, RPS16, LANCL1, ARIH1, ASNS, AARS1, GOLGA5, HLA-C, REEP5, PPP1R8, POLR2E, PON2, LRWD1, SLC25A21, PPM1G, TTC38, NIPSNAP1, RRP1, CPT1A, PRORP, CYCS, RSL1D1, SF3B5, MAT2A, GDE1, YTHDF3, CDKN2A, NDUFB8, VKORC1L1, ALG5, RPS23, HLA-B, MTAP, DCXR, STARD7, NOL6, GALNT1, SPCS1, GRAMD1A, HNRNPH1, DDI2, RBM39, TXN, MPST, VAPA, ILKAP, TUFM, GHITM, PSPC1, NUP54, GNL2, NDUFC2, LMNB1, SFXN2, GPI, CYC1, CDKAL1, MTX2, GOPC, RDH11, NT5DC3, DESI2, NPTN, MT-ND2, GSTO1, PGD, COX18, PITPNB, LETMD1, NUP50, ANKRD46, FASTKD4, XPOT, CXADR, PTCD3, DHCR24, DRG1, ASCC3, TM9SF3, RFC4, MCCC2, GPX8, COQ5, RABGGTA, SURF1, YWHAB, CDK1, DAP3, EIF3H, SNRPD2, PARP1, GFPT1, OGT, PCMT1, ADSL, RCN2, PDCD11, HNRNPH2, NOC3L, CDK4, POLE3, PLIN3, SSBP1, XXYLT1, SLC38A2, NAA40, SRSF3, CIRBP, U2AF1, DNAJB11, GOLT1B, PSMB5, UBE2L3, PLRG1, B4GAT1, RPS6, A2M, EIF3K, TBCB, TYSND1, MRPS14, HNRNPR, THRAP3, CPSF6, ALG8, REEP4, UQCRC2, ABCE1, SAYSD1, NUP43, TOP2A, NDUFA12, CHCHD3, MLEC, RRP1B, SGTA, MAT2B, RAB5C, LMNB2, TUBB6, MDH1, SMPD1, FTSJ1, KIFBP, NDUFS3, MIEF1, NCLN, DDT, DNAJC8, GCSH, TPR, GPATCH4, LARP4B, IDH2, HSDL1, RPL23A, DHFR, CNPY3, PSMD12, SND1, HSPA8, LARS2, SCAMP3, RPA2, RPS3, ALDH9A1, GK, RPL10A, AMOT, TOMM70, PCK2, QNG1, HNRNPDL, DDX6, NDUFS2, GAPDH, PSMD13, CYP20A1, RMDN1, STAT3, PMPCB, P4HA1, TMED2, THOP1, KDELR1, EIF3F, CRELD1, EPDR1, CCT5, ALDOC, SUB1, ANKRD13A, ALG6, NOP2, BSG, CERT1, COQ8B, P3H4, HADHA, PRKCSH, RPL35A, TMCO1, CSRP2, LONP1, FTSJ3, PEX13, PPP3CA, CDIPT, HNRNPUL2, EIF2B2, DDX41, RETSAT, PYCR2, SEC11A, NUDT1, NDUFA11, SF3B6, CLGN, SSR1, ABHD12, MOGS, COPS5, GSTP1, APOO, SSR4, CCT2, NUDT16L1, IMPDH2, CASP2, ABCF1, BCAP31, RANBP2, SLC25A5, SEC23A, RPL21, CYB5R3, WARS1, SAFB, HNRNPD, GYS1, PLPP6, IKBIP, USP39, COPS3, CTNNA1, AIP, PPA2, ALDH7A1, SNX6, EIF2S1, NT5DC1, NT5C3B, MMUT, C1QBP, PRKACA, SLC6A15, EIF3A, NAT10, TXNDC17, SMARCC1, RAB9A, CAMK1, GTF2F2, EXOSC8, ATAD3A, PGM3, TIMM21, AGTRAP, TIMM13, EXOC2, POP1, FARSB, PREPL, IPO7, GGH, HSPH1, PHB2, ATG3, UBE2O, PDE12, TARS2, PCCA, MTCH1, GIPC1, ADPGK, CCT7, SNRNP70, HNRNPL, PDIA6, AP1B1, YLPM1, EMC6, UQCRFS1, RBMS1, ZCCHC3, NASP, IK, SNU13, MTX1, SH3GLB2, VRK1, PSMC4, RPL9, PAICS, SLC1A3, H1-2, ALB, RPS11, ATXN10, BRIX1, BAG6, SEC63, CHORDC1, MOB4, SAR1A, ATP6V0A2, KIF14, PSMD1, PABPN1, SPTLC2, CHCHD4, NR3C1, ATP6AP2, PFAS, TRABD, STAG2, NDUFB4, SFXN4, UBE2M, ENDOD1, PSME1, ITGB1, DYNC1LI1, STMN1, DNAJA2, MPI, RBBP4, TRAP1, RPLP2, CAMLG, EDC4, VCP, BCAS2, MUL1, SDHD, FTH1, DBN1, RPS2, IGF2R, GTF3C1, SUMO2, CCDC51, PFDN1, RPLP1, RPS27A, NDUFA10, ARRB2, M6PR, ATP5PD, KDM1B, NUP37, LUC7L2, ETF1, COA3, BYSL, ACTL6A, UXT, CHST14, NAA25, NEMP1, STAT1, FOXRED1, DUT, NOP14, TBC1D4, NDUFB9, POR, AP3M1, HSPA9, GOSR1, PAFAH1B1, RPL30, RNF121, AKAP1, MTDH, IFT56, VMA12, OMA1, COX20, SEC13, ACO1, VDAC2, ALDH3A2, GM2A, TUBA1C, SRRM2, SNRPB, PTPN1, YWHAQ, NOP58, QKI, SLC7A1, RPS5, NUP88, P3H1, GLT8D1, IST1, SMARCE1, PRDX1, UTP14A, ZRANB2, GSK3A, STT3B, RFC3, LPCAT3, CORO1C, PHF6, EIF3C, HAX1, AGPS, MSN, STXBP3, PWP2, MT-ND4, UBQLN4, SLC25A22, SKP1, DCTN4, CSNK1G3, MIGA1, HMGB1, WDR43, PAK2, NUDT8, KARS1, MIMS1, COX5B, CCT6A, P4HB, NSL1, DHX30, TALDO1, TXNDC5, ATP5PB, GAR1, PSMA6, YTHDC1, NANS, SIGMAR1, CTTN, DCTN2, MFF, SMC1A, IPO9, GSR, RETREG3, AP2B1, WBP2, TTC19, SBDS, ATP5F1B, SEC22B, DHDDS, KTN1, PIGO, NUP85, NUP93, NCSTN, OSBPL8, MAPRE2, PRKAG1, FKBP1A, PDCL3, ACADM, RAB10, RPS26, NOL10, SCD5, NTMT1, EIF3M, EIF4A2, MXRA7, YBX3, RNF40, APP, PPA1, H2AZ2, DSG2, SAE1, CDK2, ATP13A1, ATP2A2, GET3, GNPAT, TMEM126B, SRP72, SLC1A5, TARS1, FAM162A, PXMP2, PSIP1, ATP2B1, COPS8, SDHC, ZW10, CFAP36, GEMIN4, ALDH2, EMC2, EPS15L1, ADRM1, ATP5PO, XPO4, TIMM23, VDAC1, DRG2, ACAT1, CA2, LGMN, HEBP1, APRT, ARPC3, TMX2, ANXA6, TMEM97, TRAM1, ALDOA, JAM3, SLC30A9, SLC25A1, RBM5, ENOPH1, CD9, HEXB, SYAP1, SEC23IP, STX12, CLUH, NACA, GPD2, RPS20, HMOX2, CSTF3, ECHS1, CCDC22, NUP210, C1orf35, CPT2, ATP5IF1, UQCC4, HEATR3, NUP160, USP47, PDCD5, ATIC, NARS1, LTA4H, FAM8A1, NUDT12, COXFA4, AGK, MYDGF, FKBP3, RAB8A, LPCAT1, PAK1IP1, KIF23, RAB18, EBNA1BP2, GLRX5, NOL9, GNAS, DDX18, SDHB, HNRNPH3, ATP5F1A, CBX1, MARCKS, RALY, HAT1, SLC25A32, PIN4, DIS3L2, FLII, VDAC3, EIF4E, COQ6, MTARC1, RPL37, DLD, GJA1, HNRNPC, SLC25A40, PRMT5, RRAGC, WDR75, DDX5, TFG, PPP2CA, MT-CO1, IARS2, NUP205, KPNA1, NCBP1, HNRNPA2B1, CANT1, PEX16, CCZ1B, PSMD6, PICALM, IPO8, CD47, SYNCRIP, HDLBP, EPB41L2, SMC3, VAMP3, PIGA, SF1, ACLY, LBR, MALSU1, SF3A3, NUTF2, RPP30, RAB3GAP1, YARS1, YWHAH, EIF2S2, TMEM43, VAT1, TSN, MAGOH, CALM3, IQGAP1, NSDHL, PDCD6IP, GOLM1, TSR1, TMPPE, CYB5B, SOAT1, RRM2B, EIF5B, AIMP2, CLPTM1L, SLC39A14, COX11, EZR, CNNM4, SNX5, SUPT16H, RPN2, RNASET2, NDUFS8, TFRC, NUP155, SRSF10, CNOT4, TTC39C, MSI1, RPL15, PSMD9, GMPS, SET, RCL1, RPS9, FECH, RTN3, BLMH, NUBP2, ARL6IP5, RBM14, CTSL, H4C1, WDR6, DAD1, SUPT5H, CCDC47, ARL2, HMGN2, DYM, NUCLEOLIN, YBX1, UQCRC1, VRK2, SNX27, NAT14, NOC4L, TM9SF2, RPL3, CAPZA1, RHOA, RPL28, MICU2, HACL2, BROX, ERP44, MTA1, SUZ12, SORD, HCCS, ETFDH, FTO, PTDSS2, SMN1, SPAG9, IPO5, SYNJ2BP-COX16, ESYT2, EMG1, NQO2, CERS2, PNP, NUCB2, THOC2, MCMBP, DYNC1I2, PPT2, DEGS1, GART, RPS6KA1, ATP1B1, SRRT, UBAP2L, RAB24, MTA2, MICOS13, QSOX2, HAUS2, BANF1, PREP, PTGES3, RPL32, CFL1, NT5DC2, MECR, DUSP9, DAGLB, MT-CO3, MGST3, PES1, RPL34, RPS24, NAP1L1, GLMP, SLC30A6, MOV10, APEH, CRTAP, FUNDC2, PREB, GOT1, WFS1, ANXA11, DCTN3, SERINC1, COPS4, RXRB, RBMX, USP48, METTL9, WDR12, NXN, FASTKD5, RAB21, PSME2, LRPPRC, BCKDK, MCUR1, HYOU1, EXOC1, PSMB4, GNA11, MPC2, TSLIG3A, SLC25A30, CCDC6, ATP5MF-PTCD1, LRRFIP1, ABRAXAS2, DNAJA1, U2AF2, DNAJC1, FANCD2, DDX46, PPIA, GLA, TFCP2, SCD, FIP1L1, SDR39U1, PFDN5, IFI30, IDH3G, DHRS7, PC, GTF3C3, API5, MRPS7, EIF3I, TIPRL, IGF2BP1, GPAA1, CSNK1A1, UQCC6, RRM2, ARF3, EIF4G2, UTP3, PARK7, KHDRBS1, SEC61B, FLNB, HNRNPUL1, HARS1, XRCC5, CDK11A, GRPEL1, POLDIP2, PNPLA2, NOL11, MBLAC2, TOR3A, CAPZB, PSMA3, ANXA7, DNAJC11, TBC1D9B, HSPE1, SRPRB, HMG20B, SMC4, LDHB, GFM1, GRB2, ACAD9, LAMP1, AIMP1, PTPMT1, MSTO1, IPO4, NDUFAF1, VIM, VMP1, HAUS4, HPCAL1, RTN1, MRPL10, RPL10, FKBP14, RBBP7, SLC27A4, CMAS, MDN1, SCARB2, APH1A, DKC1, LDHA, RNF167, CSNK1E, ASAH1, RAB32, UQCRB, BID, PRPF6, GANAB, PRAF2, RPL5, TMEM70, TP53, CRK, MRPL39, CKMT1A, STX6, MCM7, CISD2, GTPBP3, PURA, PAFAH1B2, TMEM11, DLAT, EDC3, SNRNP40, AASDHPPT, RANGAP1, SLC30A7, RAB1A, SLC25A13, PAIP2, USP5, SPNS1, RAB13, GDAP1, MTHFD1, ADH5, ADAR, DHPS, MAN1A1, MMS19, SLC25A11, ALG14, MMAB, SLC25A17, HSPA5, IGF2BP3, TIMMDC1, TMEM14C, RETREG2, GALNT4, TMEM65, ALDH18A1, PSMD8, ATP6V1G1, UCHL5, ARHGDIA, APOOL, RTRAF, ATP5MG, GLG1, RPS7, HMGB3, RNF20, ATP6V0A1, UBA1, CS, FUCA1, GOLPH3, SDF4, RHBDD2, TNPO3, TMEM41B, LSS, YWHAG, CADM1, SMNDC1, PHPT1, TMLHE, TMEM209, RNH1, SRSF7, TMED3, PGRMC2, PRMT3, LARP4, MRPL46, NAA10, UQCR10, SYNGR2, NUDT19, ATL2, AP2M1, COPE, PBK, APEX1, FLNA, TOMM40, SPTLC1, ADD1, GLOD4, LETM1, LIPA, SRRM1, LAP3, SMC2, NDUFB3, GOLGB1, TPM4, OPA1, STRBP, NDUFS1, ATP1B3, GALNT2, ZC3HAV1, ARV1, RMND1, KHDRBS3, SPCS2, RPL37A, PEX14, LMAN2, RPL7L1, TMEM161A, TPX2, TAGLN2, WDR5, EXOSC7, TNPO1, TRA2A, ESYT1, CYB5R1, PSMD2, CCT8, HMBS, G3BP2, NUMA1, COX6C, CACYBP, TMOD3, HNRNPM, NUP133, PLXNB2, PSMA7, MTHFD2, ACTR3, MRPS30, OGA, DCAF7, MPDU1, BPNT2, SLC25A36, LARS1, NUP153, RPS19, SPART, OSBPL11, RPL29, STK26, CYB5A, SLC25A15, ACTN1, MT-ND5, RBFOX1, SLC33A2, UBQLN1, RAB39A, USP14, ANXA5, MRPL45, MIPEP, SPC24, PRMT1, ARL3, WDR1, OXA1L, SLC25A46, WAPL, STIM1, DDX47, ELP1, NCDN, GTF2I, VPS18, HPCAL4, CSTF2, STUB1, AIFM1, PRCP, TRMT10C, RPS4X, ACOX1, GDI1, MCM2, NPM3, MSH2, TTLL12, DDOST, DCPH1, CHID1, KPNA3, SEC16A, SNRNP200, S100A13, PSMC6, NDUFV1, RPL17, HM13, MRPL38, STX4, TMEM230, SH3GL1, PUM3, EMC8, THOC5, TAMM41, HSD17B10, COX7A2, TMEM33, FHL1, PPID, SLC25A6, YIPF3, PEX19, CIP2A, UBE2I, PSMA5, SCP2, OLA1, CDC27, CSDE1, PRDX5, ACO2, PRDX3, SARS2, HTATSF1, PEX12, L2HGDH, ANP32A, EPHX2, UBAC2, BUD31, RPL31, NEFL, ABCD1, RBM25, AARS2, SLC25A26, HGH1, UBTF, CLPTM1, LNPEP, NAP1L4, EIF3B, ETFB, AK4, SF3B3, ECE1, SMPD4, SMU1, SRSF5, TMEM201, SCRN1, HNRNPA1, COX7C, FDFT1, COQ3, DARS1, CDV3, PSMD10, SEC11C, PISD, ASPH, DHX29, NOLC1, CPSF7, POLRMT, GINS4, PBDC1, MT-ND1, SLC41A3, TRMU, TMUB2, NOP56, RHEB, GBA1, AP1G1, MTCH2, PRPF19, NUP107, SNX2, PSAT1, BCCIP, LRRC59, DDB1, ATRIP, YWHAZ, AP1M1, SIRAL1, KIF11, BZW1, TOR1B, GSPT1, USO1, YTHDF2, DDX1, OSBP, SCO2, TRAPPC5, TNPO2, TMTC3, SGPL1, NDC1, MIA2, THOC6, GPAT4, TMED5, PA2G4, MRPL28, NCAPH, C6orf89, MPG, SQLE, EHD1, HSD17B11, EIF4B, ZNF622, SLC25A12, NOP16, SSR3, RFC2, TBL2, SUN2, RIF1, PDAP1, LMAN1, CUL4B, CTNNAL1, PCBP1, SLC30A1, TMX1, CBX3, HSPA13, CDC16, RABGGTB, ARL1, TMED7-TICAM2, RBM4, ATP5F1C, NNT, DECR1, HADHB, UBE2N, RAB5B, MCCC1, GNS, ITM2B, TRA2B, RPL36, NPEPPS, PSMG1, COA7, MYL6, NAXE, SPTBN1, IDE, PEX11B, PUM1, LDAH, FAM114A2, PCBP2, COX14, EIF3E, DHRS1, VCL, BLVRA, KPNA4, HSP90AB1, COQ9, YKT6, PLD3, FUBP1, GOLIM4, ACP2, LCLAT1, FAF2, SUMF2, TMEM208, RIMOC1, PRPF8, FKBP7, SCARB1, RUVBL2, PFN1, PHB1, NAGLU, SNRPE, ACSL4, POLE4, TXLNA, CYP51A1, STX18, CDC50A, CKAP5, UNC119B, RAB14, TKT, RBMXL1, HDGFL2, SC5D, NDUFA8, MID1IP1, RPF2, SURF4, RCC1, SCO1, SLC35F6, SSRP1, TAF15, PPP6C, LMNA, COX7A2L, COA1, ERLIN2, SUCLG1, FUCA2, TXNL1, FXR1, DNAJC7, MAPRE1, TFAM, SNW1, PACSIN2, SH3GLB1, TOMM22, LSM2, HEXIM1, CCT4, YME1L1, TUBB4A, ANO10, CHERP, TST, SOD1, SDCBP, CPD, NCKAP1, EIF2S3, GORASP2, EPHX4, GCDH, ADIPOR1, NDUFA5, HEATR1, VSNL1, RCN1, PTGES2, FKBP5, NAPA, SKIC8, RPN1, WDR18, PSMC1, NADK2, PLS3, SNRPG, FAM177A1, LAMTOR1, TRIP6, TPI1, ZPR1, UQCRH, TIAL1, SCFD1, COPB2, RPS13, MAOA, SPDL1, HAUS5, ABHD10, RPL18, ATP5ME, HSPD1, DDX3X, ORMDL2, TCP1, SLC25A19, TSG101, ABHD6, SPTAN1, SLC25A33, PAIP1, NELFCD, CNOT1, TMED1, TRMT112, ATPAF1, PPT1, HS2ST1, RUVBL1, ATL3, PRKAR1A, CHCHD2, HNRNPF, SF3B1, SLC61A1, FADS1, PYCR1, FAR1, USP9X, AK6, SARS1, ARMCX3, ARCN1, CNP, DIABLO, NUS1, DNAJC2, ARF4, STEAP3, NSA2, MFN2, ABCB1, SEC62, TRIM28, LSM6, HDHD3, MED25, CCDC124, PLAA, NRDC, TIMM50, RBM12B, MAGED2, NCEH1, NIFK, PCYOX1L, PGK1, ACTR1A, PI4K2A, TMEM38B, MYBBP1A, NHLRC2, TMT1B, EEF1B2, ECH1, COPS6, PTRH2, VBP1, PTGR3, PSMB2, GARS1, DNAJA3, CRNKL1, SNX4, H2BC18, HIKESHI, CUL2, HDHD5, FASN, DPAGT1, PLD6, MYH10, CLPB, EPHX1, TSPO, GSTM3, OTUB1, ALDH1B1, SEPTIN7, TMED10, PSMD11, ZC3H15, ACOT7, EXO1, APOBEC3C, SRSF4, NRM, VPS29, NOMO2
Column: SC-015-D4SC04238G-s003.xlsx-S-Probes-Unnamed_1

Paper: PMC11372447 (part 2 of 2)
